Paper: PMC10250745
Gene lists read by software from the paper's tables and supplementary files (Rummagene). Names were converted to human gene symbols, whatever the organism studied; row order is not kept.

Column: Table_2.XLSX-Sheet2-Unnamed_0
Caption: Click here for additional data file
Genes (5): CXCL8 FOS LEP MTHFR NOC2L

Column: Table_1.XLSX-SC-Gene_Symbol
Caption: 434 genes related to GM were obtained and sorted out according to different types (**Supplementary Tables S1, S2**)  Click here for additional data file
Genes (61): AKT1 APOL2 APOL4 ATP2A2 BDNF CACNA1C CHI3L1 CHRNA7 CNR1 COMT CPNE1 CYP2D6 DAO DAOA DBH DISC1 DRD1 DRD2 DRD3 DRD4 DTNBP1 ERBB4 GAD1 GRIN1 GRIN2A GRIN2B GRM3 HTR1A HTR2A HTR2C IRAK1BP1 KCNN3 MAOA MBD5 MTHFR NOTCH4 NPAS3 NR4A2 NRG1 NRXN1 PDE4B PHIP PRL PRODH RBM12 RELN RGS4 RTN4R SETD1A SHANK3 SLC1A1 SLC6A3 SLC6A4 SYN2 TAAR6 TBX1 TNF TPH1 VIPR2 ZDHHC8 ZNF804A

Column: Table_1.XLSX-depression-Gene_Symbol
Caption: 434 genes related to GM were obtained and sorted out according to different types (**Supplementary Tables S1, S2**)  Click here for additional data file
Genes (71): ALB APOE BDNF CACNA1C CLOCK COMT CREB1 CRH CRHR1 CRP CYP2C19 CYP2D6 DCTN1 DISC1 DLG4 DRD2 DRD3 DRD4 ESR1 FGFR1 FKBP5 FMR1 GAD1 GAD2 GBA1 GNB3 GRIA1 GRIN2A GRIN2B HTR1A HTR1B HTR2A HTR2C HTR3A IFNG IL10 IL1B IL6 INS LEP MAOA MAPT MECP2 MTHFR NOTCH3 NPY NR3C1 NR3C2 NR4A2 NTRK2 OPRM1 OXT OXTR PCLO PER2 PER3 POLG POMC PRL SLC6A2 SLC6A3 SLC6A4 SNCA TH TNF TPH1 TPH2 TPO TWNK WFS1 XBP1

Column: Table_1.XLSX-anxiety-Gene_Symbol
Caption: 434 genes related to GM were obtained and sorted out according to different types (**Supplementary Tables S1, S2**)  Click here for additional data file
Genes (43): BDNF CCK CCKBR CNR1 COMT CRH CRHR1 CYP2D6 CYP3A4 DRD2 DRD4 ESR1 FKBP5 FMR1 GABRA1 GABRB3 GABRG2 GPHN GRIN2A HTR1A HTR2A HTR2C HTR3A IL6 MAOA MECP2 NPY NR3C1 OXT OXTR PALS1 POMC PRL PTK7 SLC6A2 SLC6A3 SLC6A4 SNCA TNF TPH1 TPH2 TSPO USH2A

Column: Table_1.XLSX-obsessive_compulsive_disorder-Gene_Symbol
Caption: 434 genes related to GM were obtained and sorted out according to different types (**Supplementary Tables S1, S2**)  Click here for additional data file
Genes (599): ABCA1 ABCG8 ACADM ACADS ACE ACHE ACTB ACTL6B ADA ADCY5 ADGRV1 ADIPOQ ADNP ADORA2A ADRA2A ADSL AFF2 AGT AGTR1 AKT1 ALB ALDH18A1 ALDH2 ALDH5A1 ALDH7A1 ALG12 ALG13 ALG6 ALG8 ANK3 ANKRD11 AP1G1 APC APC2 APOA1 APOE APP AR ARID1A ARID1B ARID2 ARSA ARVCF ARX ASH1L ATM ATP13A2 ATP1A3 ATP2A2 ATRX ATXN1 ATXN2 ATXN7 AUTS2 AVP BAZ1B BCHE BCL11B BCL7B BCORL1 BCR BDNF BRAF BRCA2 BRD4 BRPF1 BRWD3 BUD23 C19orf12 C9orf72 CACNA1A CACNA1B CACNA1C CACNA1H CAMK2A CAMK2B CAMTA1 CARS1 CASD1 CASK CAT CBS CCK CCL2 CDH2 CDK13 CDK20 CDK8 CDKL5 CDKN1C CFAP65 CHAT CHD2 CHD5 CHD7 CHD8 CHMP2B CHRNA4 CHRNA7 CLCN1 CLCN3 CLCN4 CLCNKB CLIP2 CLN5 CLN6 CNKSR2 CNOT1 CNR1 CNTN4 CNTNAP2 COASY COG2 COG7 COL1A1 COMT CP CRBN CREB1 CREBBP CRH CRHR1 CRKL CRP CTCF CUL3 CXCL8 CYFIP1 CYP17A1 CYP19A1 CYP21A2 CYP2D6 DBH DCC DDC DEAF1 DEPDC5 DHX30 DISC1 DISP1 DLG3 DLG4 DLGAP1 DLGAP2 DLGAP3 DLL1 DMD DMPK DNAJC30 DNMT1 DNMT3A DPF2 DPM1 DPP6 DRD1 DRD2 DRD3 DRD4 DRD5 DTNBP1 DUS4L DYNC1H1 DYRK1A EDNRB EHMT1 EIF4H ELN ELP4 EP300 ERCC2 ERCC6 ESR1 ESR2 ETV6 FBN1 FGF8 FGFR1 FGFR3 FKBP10 FKBP5 FKBP6 FLNA FMO3 FMR1 FOS FOXG1 FOXP1 FOXP2 FUS GABBR1 GABBR2 GABRA1 GABRA2 GABRA5 GABRB2 GABRB3 GABRD GABRG2 GAD1 GAD2 GATA1 GATA4 GATAD2B GCH1 GDNF GFAP GH1 GHR GHRL GLI2 GLI3 GNAL GNAS GNB1 GNB3 GNRH1 GP1BB GPLD1 GRIA1 GRIA2 GRIA3 GRIA4 GRIK2 GRIK3 GRIN1 GRIN2A GRIN2B GRM2 GRM3 GRM5 GRM7 GRN GSK3B GTF2I GTF2IRD1 GTF2IRD2 H2AC18 HADHA HBB HCN1 HCRT HDAC4 HDAC8 HDC HERC2 HIRA HIVEP1 HMGCR HNRNPH2 HOXA1 HOXB8 HP HPRT1 HTR1A HTR1B HTR1D HTR2A HTR2B HTR2C HTR3A HTR3B HTT IFNG IGF1 IGF1R IGF2 IL10 IL1B IL1RAPL1 IL6 IMMP2L IMPDH2 INS INSR IQCK IQSEC2 ITGA2 JAK2 JMJD1C KANSL1 KAT5 KAT6A KAT6B KCNB1 KCNN2 KCNQ2 KCNT1 KCTD17 KDM4B KDM4C KDM5B KDM5C KDM6B KIF1A KIT KMT2A KMT2B KMT2C KMT2D KMT2E KMT5B KRAS L1CAM LEP LEPR LGI1 LHCGR LIMK1 LMAN2L LMNA LRRK2 MAGEL2 MAGT1 MAOA MAOB MAP1B MAP2K1 MAPK1 MAPK8IP3 MAPT MBD5 MECP2 MED12 MED12L MED13 MED13L MED23 MEF2C METTL27 MFSD8 MKRN3 MLXIPL MOG MRE11 MT-CO1 MT-ND1 MT-ND4 MTHFR MTOR MTR MVK MYH6 MYH7 MYT1L NAA15 NALCN NBEA NCF1 NDN NEFL NEXMIF NF1 NGF NIPA1 NIPA2 NIPBL NKX2-1 NKX2-5 NLGN1 NLGN3 NLGN4X NOS1 NOS3 NPAP1 NPC1 NPC2 NPRL3 NPY NR2F1 NR3C1 NR3C2 NR4A2 NR5A1 NRCAM NRG1 NRXN1 NRXN3 NSD1 NSUN2 NTNG2 NTRK2 NTRK3 OCA2 OCRL OLIG2 OPHN1 OPRM1 OTC OXT OXTR P3H1 PACS1 PAFAH1B1 PAH PANK2 PAX2 PAX6 PCDH19 PDGFRB PDYN PDZD8 PER2 PER3 PHEX PHF21A PI4KA PIK3CA PINK1 PIR PITRM1 PLA2G6 PLCD1 POGZ POLG POLR3A POLR3B POMC PON1 PPARG PPM1D PPP2CA PPP2R1A PPP2R5D PQBP1 PRKAR1B PRKN PRL PRNP PRODH PRR12 PRRT2 PSAP PSEN1 PTCHD1 PTEN PTPN11 PTPRD PURA PVALB RAB39B RAD21 RAD50 RAI1 RBFOX1 RELN REN RERE RETN RFC2 RNF135 RORA RPL10 RPL36A-HNRNPH2 RPS6KA3 RSRC1 RUNX1 RYR1 S100B SATB2 SCN10A SCN11A SCN1A SCN1B SCN2A SCN3A SCN4A SCN5A SCN8A SCN9A SDHD SEMA3E SERPINA1 SERPINA3 SERPINE1 SETD1B SETD2 SETD5 SGCE SHANK2 SHANK3 SHH SHMT2 SIN3A SIN3B SLC18A2 SLC1A1 SLC1A2 SLC1A3 SLC2A1 SLC2A3 SLC34A1 SLC35A3 SLC35C1 SLC39A8 SLC45A1 SLC6A1 SLC6A2 SLC6A3 SLC6A4 SLC6A8 SLC9A6 SLC9A9 SLITRK1 SLITRK5 SMARCA2 SMARCA4 SMARCB1 SMARCC2 SMARCE1 SMC1A SMC3 SMPD1 SMS SNAP25 SNCA SNRPN SOD1 SOD2 SOX11 SOX9 SPG7 SPR SPTBN1 SQSTM1 SRCAP SST ST3GAL3 STAG1 STX1A STX1B STXBP1 SUPT16H SYN1 SYNGAP1 SYNJ1 TAF1 TANC2 TARDBP TBC1D24 TBL2 TBP TBR1 TBX1 TBX5 TBXA2R TCF20 TCF4 TET2 TET3 TGFB1 TH TIAM1 TKT TLK2 TMEM106B TMEM270 TNF TNFRSF1A TNRC6B TOR1A TP53 TPH1 TPH2 TREM2 TRH TRIO TRRAP TSC1 TSC2 TSPO TTC19 TTN TTR TUBG1 TUSC3 TWNK TYR UBE2A UBE3A UFD1 UGT1A1 UPF3B USP7 USP9X VCP VDR VEGFA VPS13A VPS13B VPS16 VPS37D WDR45 WDR73 WT1 XK YWHAG ZDHHC9 ZNF292 ZNF804A

Column: Table_1.XLSX-dementia-Gene_Symbol
Caption: 434 genes related to GM were obtained and sorted out according to different types (**Supplementary Tables S1, S2**)  Click here for additional data file
Genes (145): AARS2 ABCA7 ACE ACHE ANG ANXA11 APBB1 APOC1 APOE APP ARSA ATN1 ATP13A2 ATXN1 ATXN2 ATXN3 BACE1 BCHE BDNF C9orf72 CACNA1A CBS CCNF CHAT CHCHD10 CHI3L1 CHMP2B CLN6 CLU COL4A1 COMT CP CSF1R CST3 CSTB CTSD CYLD CYP2D6 DCTN1 DNAJC13 DNAJC6 DNMT1 EPM2A ERBB4 FIG4 FMR1 FUS GBA1 GFAP GLT8D1 GRN HFE HLA-DQB1 HNRNPA1 HNRNPA2B1 HTR2A HTRA1 HTT IL1B IL6 ITIH4 ITM2B JPH3 LRRK2 MAOB MAPT MATR3 MFSD8 MOBP MPO MT-ATP6 MT-ND1 MTHFR NEFH NEFL NEK1 NHLRC1 NOS3 NOTCH3 NPC1 NPC2 NR4A2 OPTN PANK2 PARK7 PCSK1N PDGFB PFN1 PINK1 PLA2G6 PLAU POLG PON1 PPP2R2B PRKAR1B PRKN PRNP PRPH PSAP PSEN1 PSEN2 ROGDI RPS27A SERPINA3 SERPINI1 SETX SHFL SLC13A5 SLC6A3 SLC6A4 SNCA SNCAIP SNCB SNCG SOD1 SORL1 SPAST SPG11 SPG21 SPTLC1 SQSTM1 SYP TAF15 TARDBP TBK1 TBP TH TIA1 TMEM106B TNF TOMM40 TREM2 TRPM7 TSPO TTR TUBA4A TYROBP UBQLN2 UCHL1 UNC13A UNC5C VAPB VCP VPS13C WDR45

Column: Table_3.csv--Gene_Symbol
Caption: Click here for additional data file
Genes (418): ABCB1 ABCC11 ABCG2 ABO ACE2 ACSL6 ACSM2A ACSM2B ADH1B ADIPOQ ADNP AGMAT AHR AICDA AIM2 AKR1A1 ALPI AMY1A ANGPTL4 AOC1 APC APOA1 APOA5 APOE AR AREG ARF4 ARSH ASCL2 ATG16L1 ATP5F1A AZIN2 BRAF BST1 BTNL2 C5 C5AR1 CAMP CARD9 CASP1 CASP8 CASR CAT CCL11 CCL13 CCL17 CCL2 CCL20 CCL5 CCL7 CCL8 CCR2 CCR6 CD14 CD209 CD244 CD274 CD4 CD40LG CD79A CDKN1A CDKN3 CEACAM1 CEACAM5 CEACAM6 CEBPB CFD CFH CFTR CGAS CHI3L1 CLDN2 CLDN5 CLIC5 CPQ CRH CSDE1 CSMD3 CSN1S1 CSNK2A1 CTLA4 CTNNB1 CX3CR1 CXCL10 CXCL13 CXCL8 CXCR2 CXCR6 CYLD CYP19A1 CYP1A1 CYP1A2 CYP26B1 CYP3A4 CYP3A7 DAB2 DACT3 DEFA5 DEFA6 DEFB1 DEFB103A DEFB103B DEFB4A DEFB4B DGKD DHX15 DMBT1 DNAJC15 DUOX2 DUSP3 EGFR EHMT2 EIF2AK3 ELANE ELAVL1 ENO1 EPHB6 EPHX2 FABP2 FABP4 FFAR1 FFAR2 FFAR3 FFAR4 FGFR1 FKBP5 FMO3 FN1 FOS FOXM1 FOXO3 FOXP3 FPR1 FTO FUT2 FUT3 FXR1 GABBR1 GAS6 GCG GDF15 GHSR GIMAP5 GLA GLDC GLP1R GLP2R GNAT3 GOT1 GPBAR1 GPI GPR15 GPR35 GPR42 GPR84 GPT GPX1 GPX2 GRID1 GSDMD GSTP1 GSTT2 GUCY2C GUSB HAMP HCAR2 HDAC3 HECTD2 HIF1A HLA-A HLA-DPB1 HLA-DQA1 HLA-DQB1 HLA-G HMOX1 HNF1A HNF4A HPS1 HRH2 HSP90AA1 HTR4 IDO1 IFITM3 IFNG IGF1 IKBKG IL10 IL10RA IL10RB IL12RB2 IL13 IL17A IL17C IL17F IL18 IL1A IL1B IL2 IL22 IL23A IL23R IL2RA IL33 IL33R IL36G IL36R IL37 IL4 IL4I1 IL6 IL7R IL9 INPP5D IRF3 IRF5 ISG20 ITCH ITGAM JUN KAT7 KCNB2 KCNQ1 LACTB LAP3 LBP LCT LEP LEPR LNPK LPL LRRC19 LTA LTBR LTF LY96 LYPD8 MAPK1 MAPK14 MAPK8 MAPT MARVELD2 MAVS MDM2 MEFV METTL3 MLNR MMP7 MMP9 MPO MR1 MSI1 MTHFR MTOR MUC1 MUC19 MUC2 MUC3A MUC4 MYC MYD88 MYLK MYLK3 NAPEPLD NAT1 NEU1 NFE2L2 NFKB1 NKX2-3 NLRP10 NLRP12 NLRP3 NLRP6 NOD1 NOD2 NOTCH1 NPY NR1H2 NR1H4 NR1I2 NRG1 OCLN ODC1 OGA OR51E2 OTOF OVOL1 OXTR PAH PAK1 PCNA PDCD1 PGLYRP2 PGLYRP3 PGLYRP4 PIGR PIK3CG PKM PLA2G1B PLA2G2A PLG PNPLA3 PON1 PPARD PPARG PPARGC1A PPY PRDM1 PRG2 PRKAB1 PRKD2 PRMT1 PRNP PROS1 PTGER4 PTGES PTGS2 PTPN2 PTPN22 PTTG2 PUS10 PYY RARG RDH10 REG3A REG3G REL RELA RETN RIGI RIPK2 RIPK3 RNASE7 RORC RUNX2 RUNX3 S100A12 S100A8 S100A9 S100B SERPINA3 SH2B1 SIRT1 SLC15A1 SLC17A5 SLC22A4 SLC22A5 SLC2A2 SLC2A6 SLC30A2 SLC30A8 SLC39A4 SLC39A8 SLC5A6 SLC5A8 SLC6A4 SLC9A3 SLCO1B1 SLPI SMAD3 SMAD4 SNAI1 SNCA SOD1 SPARC SPINK5 SPRR2A SQSTM1 ST14 STAT1 STAT3 STING1 STX2 SULT1A1 SULT1B1 SULT1E1 SYNPO TAS1R1 TAS2R38 TBC1D1 TENM2 TGFB1 TGFB2 TIPE2 TJP1 TLR1 TLR10 TLR2 TLR3 TLR4 TLR5 TLR6 TLR9 TMPRSS2 TNF TNFAIP3 TNFRSF1A TNFSF15 TP53 TRANK1 TRAPPC4 TREM1 TRG TRIB1 TRPS1 TSLP UBB UBE2E2 UGT1A1 VDAC1 VDR VIM WAPL WIF1 WWC1 XDH XIAP ZEB1 ZNF365
